Gene lists read by software from the paper's tables and supplementary files (Rummagene). Names were converted to human gene symbols, whatever the organism studied; row order is not kept.

Genes (20): AIMP1 CCL20 CSF2 CXCL5 CXCL6 GAPDH GSTA3 GSTM5 GSTT2 HSPA6 IL10RB IL11RA IL12A IL15RA MGST1 MGST2 NAT2 NOS2 RPS27A TOLLIP
Column: ol-15-06-9231.nxml--Gene
Caption: RT-PCR validation. The two cells lines differentially expressed certain genes in their basal state (**Table V**)  Gene expression modulation by BCG in MGH and RT4 cell linesGeneGSTT2MGST1MGST2CSF2CXCL6CCL20IL1βTNFαIL12AIL10RBTOLLIPCCNE1

Genes (55): ABL1 AKT1 BCL2L1 BCR CCNE1 CCT2 CHAT CHEK2 COMT CSF2 CTPS1 CXCL10 CYP1A2 CYP1B1 CYP20A1 DDIT3 DLAT DNAJA1 DNAJB1 DNAJC7 E2F1 EGFR EGR1 ERBB2 ERCC3 FOS GADD45A GADD45B GAL3ST1 GSTA3 GSTM5 GSTT1 GSTT2 HSPA1A HSPA6 HSPB2 HSPB3 IGF1R IGFBP6 IL1B LTA MGST1 MGST2 MT3 NAT2 NAT8 NFKB1 NFKBIB NOS2 NR1I3 PON3 RB1 TCP1 TNF TRADD
Column: ol-15-06-9231.nxml--Symbol

Genes (10): CCL20 CCNE1 CSF2 CXCL6 GSTT2 IL10RB IL12A MGST1 MGST2 TOLLIP
Column: ol-15-06-9231.nxml--Unnamed_0

Paper: PMC5958814
